Paper: PMC4016589
Gene lists read by software from the paper's tables and supplementary files (Rummagene). Names were converted to human gene symbols, whatever the organism studied; row order is not kept.

Column: 1471-2369-14-231.nxml--Symbol
Caption: The 2**1**  First tier IRI gene candidatesKidney ischemia reperfusion injuryLCN2TYROBPANXA1CCL2HMOX1CLUEGR2CDKN1AATF3CXCL1ADAMTS1RASD1TIMP1TNFRSF12AJUNFLNAICAM1SPP1LGALS3BIRC3
Genes (20): ANXA1, CCL2, TYROBP, LCN2, CXCL1, LGALS3, ATF3, CDKN1A, EGR2, HMOX1, BIRC3, RASD1, TNFRSF12A, TIMP1, FLNA, ICAM1, CLU, JUN, SPP1, ADAMTS1

Column: 1471-2369-14-231-S2.xlsx-Candidate_List_117_Human-Symbol
Caption: was due to chance, then controlled for multiple-hypothesis testing using Bonferroni threshold (P < **2**)  Additional file 2List of 75 gene candidates identified by chi-square test  Click here for file
Genes (116): SH3BGRL3, IFRD1, S100A10, CLDN7, SPP1, UPB1, CXCL1, EGR2, BAG3, CLU, CD68, PSMB10, CXCL10, EGR1, AKAP12, CDCA7, EMP1, PLP2, LRRFIP1, CEBPB, S100A6, CD14, FOS, JUNB, CCN1, S100A9, IRF1, MEP1B, RGS2, PHLDA1, TUBB6, IER3, HSPB1, TSC22D1, FOSL1, SERPINE1, SLPI, S100A8, MAP4K4, ATF3, S100A11, LDHA, ICAM1, FLNA, BTG2, HSPA5, IER2, RASSF1, LAMC2, NFKBIA, SPHK1, KPNA2, BHMT, FGL2, EDN1, SOCS3, ELF3, AZGP1, SERTAD1, STEAP1, LCN2, SELP, ANXA1, SLC38A2, RASD1, ZFP36, FGG, F3, HAVCR1, KLF4, ARPC1B, GHR, CXCL2, HPD, CLIC1, HMGA1, TIMP1, CLDN3, CAPG, SPSB1, IL6, HSPA1A, TUBB, ALOX5AP, BIRC3, CCL2, DDIT3, ANXA3, CEBPD, HBEGF, TYROBP, S100A4, SPRR2F, TNC, TNFRSF12A, GRHPR, HMOX1, LXN, EMP3, EGF, JUN, CDKN1A, GDF15, PLAT, ITGB2, VIM, ADAMTS1, CLDN4, LGALS3, UBD, KLF6, MYC, KIF23, CD53, ANXA2, APOM

Column: 1471-2369-14-231-S1.xlsx-Sheet1-Gene_Symbol
Caption: The cross-referencing microarray platforms resulted in universal **1**  Additional file 1The working examples of new scoring algorithm  Click here for file
Genes (75): CAPN2, EDN1, LCN2, RHOJ, STAT3, EGR2, PDLIM1, GALNT11, PDLIM7, TNFRSF12A, CEBPD, SPP1, HCLS1, PEA15, RELA, CDKN1A, S100A11, IER3, MAP4K4, KLF6, SLC34A2, ITGB2, RASD1, MYC, PHLDA1, EMP3, SIRT3, CD14, PSTPIP1, SH3BGRL3, ADAMTS1, CD68, RIPK3, MEP1A, RNH1, JUNB, VIM, HSD17B2, ELF3, SOCS3, S100A6, ARF6, TIMP1, ALOX5AP, LGALS3, TYROBP, ENO2, PPP1R14B, CCL2, ANXA1, ATF3, CD53, UPB1, BIRC3, CLU, JUN, CXCL10, ARPC1B, CLDN4, SLC7A5, COL4A1, FLNA, IFRD1, KCTD1, CKAP4, CXCL1, NFIL3, ANXA2, TACSTD2, CFL1, MYADM, HMOX1, TPBG, ICAM1, CAPG

Column: 1471-2369-14-231-S3.xlsx-Query_candidates-Gene_Symbol
Caption: resulting 47 genes were divided into three tiered candidate lists (Figure 2, Additional file **3**)  Additional file 3List of 116 gene candidates identified by new scoring algorithm  Click here for file
Genes (47): ITGB2, RASD1, SPP1, HMOX1, CXCL10, UPB1, ALOX5AP, CEBPD, ATF3, LGALS3, LCN2, CDKN1A, IER3, CCL2, CD14, SH3BGRL3, JUN, CLDN4, CXCL1, ELF3, ANXA2, BIRC3, S100A11, CLU, KLF6, CD53, ADAMTS1, IFRD1, TIMP1, EDN1, MAP4K4, S100A6, JUNB, CAPG, ICAM1, PHLDA1, CD68, ARPC1B, ANXA1, EMP3, TYROBP, MYC, EGR2, SOCS3, TNFRSF12A, VIM, FLNA
